Source: Rummagene, which extracts columns of genes from supplementary tables. Genes are given as human symbols even where the study used another organism, and not in the table's order.

Genes (6): HP, CDKN2B, CARD10, CLDN5, ZNF467, PTGER2
Column: fcell-12-1416325.nxml-TABLE_1-Hypermethylation_downregulation

Genes (10): MGMT, MMP7, DDAH1, S100A4, TP53INP1, H2AC12, STK17B, STK3, FOXL1, CTSK
Column: fcell-12-1416325.nxml-TABLE_1-Hypomethylation_upregulation

Paper: PMC11194555
